Paper: PMC11177424
Source: Rummagene, which extracts columns of genes from supplementary tables. Genes are given as human symbols even where the study used another organism, and not in the table's order.

Column: 12885_2024_Article_12494.nxml-Table_1-Targets
Genes (9): AR, EGFR, ESR1, GSTM1, GSTP1, HPGDS, IGF1, JAK2, PARP1
